Gene lists read by software from the paper's tables and supplementary files (Rummagene). Names were converted to human gene symbols, whatever the organism studied; row order is not kept.

Genes (8): CDK2, CDK4, CDK6, CXCL1, CXCL2, IL10, IL6, MYC
Column: ACEL-19-e13201-s001.docx-0-Gene
Caption: Supplementary Material  Click here for additional data file

Paper: PMC7511876
